Paper: PMC10274745 (part 2 of 3)
Source: Rummagene, which extracts columns of genes from supplementary tables. Genes are given as human symbols even where the study used another organism, and not in the table's order.

Column: media-4.xlsx-S3A-Unnamed_10; media-4.xlsx-S3A-Unnamed_13
Caption: genes did not overlap with direct target genes for estrogen or androgen receptors (Methods, **Table S3**)
Genes (732): BMPR1B GADD45G TNFAIP3 KLF5 PPP2CB DIPK2A DNM1L MYC VPS26B FHIP2A PPM1D SEPTIN9 MAP2K4 NCOA7 MON1B EPHX1 MYZAP LONRF1 SORL1 MOGAT2 TRIM36 KCTD9 BRD2 KRT18 DDB2 MTOR VLDLR P4HA2 GRAMD2A MICOS10 ABCC4 AGR2 TLE1 CHST2 ZC3H14 ANTXR1 CCNYL1 SUSD4 VEGFA STXBP5L PNPLA8 TBC1D1 C1orf21 CALU ZBTB7C MIA3 ZFAND3 ELL2 PAG1 WNT5A DPYSL2 ADAM7 ARAP2 PTPRM PDIA5 TSKU RASSF8 ANKH ALDH1A1 SLC16A10 SELENOP NEDD4L CAB39L ST3GAL4 RNF144A SYT17 ACSL3 CERS4 FKBP5 ALDH1A3 YOD1 FAXC DGAT2 CADPS2 GLUL HES6 MAP2K6 TSHZ3 CCNI USP10 RNF4 PTPN21 TRPM2 SPCS3 FBXO31 CANT1 TOX3 TUT7 NCAPD3 VGLL4 RTN4RL1 ATP8A1 PPP1R14C CCNG2 ANKHD1-EIF4EBP3 PURA ZBTB10 PRKCH PMP22 HS3ST4 RAVER2 ZNF764 CENPN WLS SLC26A2 CTNNA2 PLPP1 ATP10A RDH16 MAOA ST7 WDR41 PIK3R1 SLC7A2 SSR3 SCYL1 CNDP2 SMS TPM1 OTULIN CDC42EP3 SLC43A1 GLDC ELOVL7 ENTREP1 KLF6 SMPDL3A ADH1C IDH1 NSDHL CRY1 ABCC5 ADAM9 EXPH5 PYROXD2 NTAQ1 ATG13 PCBD2 ADORA1 DCAF6 ATG101 POP1 FDFT1 CYP2J2 ROR1 GTF3C6 COL2A1 SSBP3 SLC30A7 IGF1R LRRC8A FAM81A OSR2 ARHGAP28 CHRNA2 MAP7 PTPN1 ERP44 ERN1 SIPA1L2 F2RL1 RREB1 B3GNT2 SAT1 ELMO2 EDEM1 AK4 FRY NT5DC3 CFAP69 AEN THUMPD1 TUBG1 MEAK7 SNAI2 OTULINL IRX2 MAN1A1 TIMP2 ARFGAP3 PSMD11 CSRNP1 TGM3 UAP1 IL6R MKLN1 GALNT7 GPC3 TRAM1 NUAK2 DDC CD9 DEPTOR NUDT9 SEC24A NIPA2 FGD4 PCDH1 PPM1K LIN7B CD83 ENPP5 EXTL2 PGM5 MAN1C1 STK3 CDC42SE1 HID1 SLC38A1 PGM3 LRP11 AR ACAD8 MPC2 COG3 EPHA7 AHNAK RASL11A EIF2AK3 PLPP6 PIK3R3 TOM1L2 KCTD21 FOXO3 NKX3-1 JAKMIP1 FAM177A1 GOLGA3 CEMIP2 KCNMA1 PBX1 EPN2 MAP3K20 EEF2K ZHX1 RPN1 MEAF6 SRPX CA8 GTF2E2 CDH26 SGMS1 MAPK6 ATP1A1 VMP1 INPP4B PRUNE2 CD24 NRP1 SLC36A4 FOXD4L1 CDR2 WWP1 DOCK4 DPYSL5 MCTP1 LGALSL PYGB ADCY1 RASSF5 BCL2L1 CCDC80 PACS1 TMTC2 TNFRSF10B CNKSR2 PPFIA2 MRPS18A CTTN ACVR2A CDYL2 SLC25A33 BICD2 ISG20 ERMP1 GOT1 PRAG1 TPD52 LRIG1 SHROOM3 ACKR3 GSPT1 SCAP NEDD9 CBLL1 KIF13B ASIC1 UGT8 MPZL1 STARD4 PMEPA1 GLCCI1 ACOX3 PLCH1 ESRP2 SFXN5 EPS15 GMNC TUBA3D SELENOS SEPTIN11 TARBP1 H4C8 B3GAT1 RHOBTB3 KDM7A TBX15 UGDH PASK SMOX CMC2 IRF2BPL SC5D TMEM62 SMAD3 REEP1 PTK7 TBC1D8 S100P SPATA13 RGS10 SASH1 HSD17B11 FRMPD2 SLC38A4 KCTD3 TMPRSS2 DENND2B ZNG1C RHOBTB2 SLAIN2 FOSL2 MAP9 CDON SLC2A3 C1orf116 ASAH1 FAM217B GLRX FIGNL1 MGAT4A PLEKHH1 ADD3 SEC14L2 DHCR24 C2orf76 NDRG1 SLC35F3 IGFBP3 LAPTM4B ELOVL5 SMOC2 ATOSA STX1A CPEB3 NFKBIA PLEKHB2 TMEM79 SEMA6D TSPYL2 NDFIP2 NR4A1 ZBTB16 ADAM23 STYK1 TACC2 SEC61A1 TUBA3E MICAL1 MMP16 RASL11B KLK3 ANXA2 FOXD4 CLDN12 IP6K3 SLC10A7 SQOR PAK1IP1 B2M NOTCH2NLA ZIC5 GASK1B UGT2B11 NAMPT TM7SF3 CADM1 KLK2 FAM111A SYNJ1 GRB10 FAM110B ELAPOR2 RDH10 VCL HOXC9 MFSD2A FYRD1 CREB3L4 KLF4 TM4SF18 CORO2A SPRYD7 MCPH1 PICK1 PPP2R2A LARP1B FXR2 IRS2 TULP4 SLC15A2 RAB4A DNAJC12 TBC1D4 ATP1B1 GOLPH3 SLITRK6 AKAP1 CDK14 CAPN2 IQUB HMGCR SLC30A4 RASSF3 APLN STXBP6 DNAJB9 UGT2B28 KIF5C FSBP PTGER4 NDEL1 ABHD3 CSGALNACT1 BMF TSPAN3 HMGCS2 HMGCS1 THRB RETREG1 NBPF14 FUT8 COLEC12 LRRC20 ZMYND15 SYTL2 BARD1 LIMCH1 GPCPD1 KCNS3 RIN2 SLC35F2 ABTB2 KLF15 FECH PRKAB2 SERP1 PDLIM5 TMEM181 KDM6A PKIB MYBPC1 ALB LACTB2 SLC38A2 HSD3B1 ACAA1 GRIP1 ATP8B2 GOLGA2 ZDHHC9 TCIM BHLHE41 CAPZB PSME4 ERRFI1 HEXIM1 HERC3 GALNT3 MARCHF5 MYL12A IGSF3 POLR2M KCNH2 MXI1 GRHL2 KDELR2 TMEFF2 ATOSB TNFAIP8 COPG1 GXYLT2 PLPPR1 GOLIM4 SORD EDEM3 STK39 NNMT RBM45 LIFR CDK18 TEX2 STK17B SAR1B ADRB1 GRHL1 MAP1B PRKD1 SPRY2 WIPI1 ABCC1 SPOCK1 ZBTB1 VOPP1 ST6GALNAC1 NEURL1 TLE3 FRYL PICALM BMX ZNF18 PHF8 TRIB1 TIMM23B EYA2 CROT CCDC141 ELOVL2 TMCC3 C9orf152 TAX1BP1 SGK1 KRT8 IMPDH1 ELK4 ID2 PTPRU NAT1 FAM234B SOWAHB ODC1 GC FNDC3B AASS DNAL1 TMEM164 ERGIC2 ASRGL1 CAP2 ITGAV SNAPC1 KLHL29 UBE2N HOMER2 ARF4 MAK FKBP14 OTUD7B WWC1 FNBP1L TES ACACA CMPK2 CCDC69 TNFRSF1A ASAP2 MYLK PRDX6 BCAP29 HIPK2 PFKFB2 NCAM2 NOVA1 RHOU LRRN1 KCTD1 HBEGF ZNF518B MAMLD1 BAMBI PTPRN2 GDF15 GNMT CNOT12 TRPM8 FADS2 CDKN1A SRCIN1 FBXW2 MMAA CYTH1 ANGPT2 TMEM87B AFF3 CITED2 MALT1 PARVA GORASP2 CDCA7 HK1 MAP7D1 RUNX1 LRRFIP2 SPRY1 FOLH1 RAB3B VSIG10 MANBA ACOT9 FAM174B PER1 TM4SF1 CHKA KBTBD11 TNS1 SLC9A7 TNFSF15 SPTLC3 DNAJC10 EXOC8 PPP1R15B USP18 L3MBTL3 BEND4 NNT GLUD1 SEC24D CPEB4 HSD17B4 ATP2B1 TMEM184A DNAJC1 DCUN1D3 SOCS2 TMEM65 PPFIBP2 PPP1CB CAMK2B PWWP3B SLC2A1 LDLRAD3 CAMKK2 IL17RD PHLDB2 ZBTB24 MTMR9 ABHD2 CTSH TSPAN8 HMGXB3 TRERF1 MACIR SGK3 ACTA2 SEC24B DBI CCDC83 MAF DAP SNX25 GCLC B4GALT1 THRAP3 CRAT CARTPT STEAP1 TMEM117 RHOB HEBP2 CDK2AP2 CMBL MARCKS LPAR3 CLMB EAF2 UBE2J1 DYNC1LI1 BCL2L14 PLPP5 KCNN2 MYOF BCHE LRCH1 BMP6 GLYATL3 TMOD2 ITPR1 APPBP2 MBOAT2 DSC1 EML1 PSMD8 REXO5 PITX1 MERTK CNKSR3 TP53INP1 DNAJC17 CDCA7L ZNF703 ARHGEF26 FLNB PIK3AP1 CXXC5 GFM1 TNFAIP2 GOLGA4 G3BP2 FADS1 GREB1 LGI2 BTG2 ORC5 PIAS1 RNF144B ENTPD7 ARHGAP26 ACP3 OGFRL1 SUN2 PKNOX2 TIPARP CDK6 SSR1 ZNG1A MLPH VTA1 CCDC149 SUCO CDC42EP2 GLRX2 EDN2

Column: media-4.xlsx-S3A-Unnamed_12
Caption: genes did not overlap with direct target genes for estrogen or androgen receptors (Methods, **Table S3**)
Genes (731): CADPS2 MANBA PTK7 GOLIM4 MEAF6 KIF5C GLRX PLEKHH1 LRRFIP2 PYROXD2 DOCK4 AHNAK RAB3B LRRN1 TPM1 CADM1 RIN2 CPEB4 SAR1B RREB1 UAP1 ITGAV MON1B CCDC141 ADORA1 KLK2 BARD1 GPCPD1 PIK3R3 BMPR1B GOLGA4 PHLDB2 SIPA1L2 MTOR KBTBD11 ISG20 ORC5 CCDC69 PTPRN2 SLC35F3 USP18 CDYL2 FAM111A MICAL1 SPATA13 TRIM36 PLEKHB2 IL17RD DBI GRHL2 TMEM184A FAM217B EYA2 DENND2B PTPRM IP6K3 ZHX1 AK4 ALDH1A1 PIK3AP1 SPOCK1 TBC1D4 NDEL1 TNFRSF1A EXOC8 DNAJC12 SLAIN2 ZIC5 OGFRL1 UGT8 TBC1D8 PTGER4 MBOAT2 TES GLYATL3 TRAM1 L3MBTL3 TMEM65 MAP2K4 THRB TIMM23B PPP1R15B EDEM3 NDFIP2 IGSF3 RASSF3 CAB39L P4HA2 DDB2 BMP6 ANGPT2 ID2 ZBTB16 PBX1 ACAA1 ALDH1A3 POP1 ATP1B1 PLPP6 CHST2 SOWAHB CAPN2 MAOA ACOX3 KLF5 UBE2J1 POLR2M STXBP5L KCNH2 HES6 PPFIA2 TMEM164 CYTH1 CD9 WWC1 ZBTB24 GORASP2 OTULIN GALNT3 NCOA7 HMGXB3 SEC24A DGAT2 NBPF14 PIK3R1 ADAM23 TLE3 RDH16 EEF2K ANTXR1 SYT17 SPTLC3 GNMT NAT1 IRF2BPL GALNT7 PCBD2 CCNG2 EPN2 GCLC KCNS3 DPYSL5 FLNB C1orf21 TMEM181 SORD LGALSL EPHA7 WDR41 SLC30A4 BAMBI COPG1 IL6R MMAA CLDN12 SLC35F2 LRRC20 DEPTOR RASL11B FOLH1 B3GAT1 VGLL4 SOCS2 VMP1 H4C8 GLUD1 FKBP5 PHF8 PASK CA8 FBXO31 ATOSA TRPM2 SLC30A7 NCAM2 LPAR3 FRY SMAD3 MAP9 FADS1 ZC3H14 TOX3 RBM45 CCNYL1 ST6GALNAC1 ATP10A CITED2 ADD3 PICK1 SLC9A7 COG3 ADAM9 ADRB1 SEC24B VLDLR RPN1 NEDD9 GRHL1 TMEM62 HMGCS1 APPBP2 APLN PRKD1 TM4SF18 OTULINL TNFAIP3 CTTN PDLIM5 HS3ST4 HIPK2 ZMYND15 GTF3C6 ANKHD1-EIF4EBP3 PYGB ELAPOR2 HEXIM1 PPM1K FDFT1 ABHD3 AGR2 TNFAIP2 CENPN IGF1R RASSF8 HOXC9 SMS ZNF518B FOXD4L1 TSPYL2 VEGFA RAVER2 GLUL CPEB3 DNAJC17 KIF13B PACS1 SLC26A2 NSDHL CXXC5 RHOBTB3 ABCC1 PTPN1 SPRYD7 TMEM117 TSPAN3 LDLRAD3 SGMS1 PTPN21 SSR1 SMPDL3A TNFAIP8 MGAT4A TMPRSS2 MOGAT2 CREB3L4 ZNG1A CARTPT ATG13 ABHD2 SELENOP KRT18 FSBP LIN7B ADAM7 FAM177A1 SLC25A33 MPC2 OTUD7B TUBA3D B2M PAG1 MPZL1 FUT8 PAK1IP1 KCTD1 ACOT9 PURA NOVA1 KLF15 STK17B MRPS18A CNKSR3 FAM110B GREB1 DPYSL2 RHOU SUN2 TNS1 CLMB CCNI GOLGA3 AASS TUBA3E MAPK6 ZBTB10 GPC3 TMTC2 AR DNAL1 CAMK2B MFSD2A DNAJB9 SLC7A2 NUDT9 CROT TMEM87B TNFRSF10B ARAP2 GLCCI1 MAP3K20 ERGIC2 ODC1 KLHL29 BMF ANXA2 TIPARP ZNF764 GC MYC KDM6A PDIA5 MYOF MYBPC1 FBXW2 NEDD4L TBX15 THUMPD1 LRCH1 LIMCH1 ASRGL1 ENPP5 CHRNA2 SYTL2 PLCH1 STK39 CAMKK2 WLS CNKSR2 TMOD2 RAB4A SMOX GSPT1 THRAP3 SLC43A1 CFAP69 PCDH1 DDC SELENOS SC5D UGDH CEMIP2 ATG101 NDRG1 CDH26 MICOS10 JAKMIP1 NUAK2 PRAG1 GOT1 KCTD3 HEBP2 PPM1D MAN1C1 ENTPD7 TMEM79 NNT RASSF5 GRIP1 PRKAB2 TMEFF2 GLRX2 RTN4RL1 ARHGEF26 MAP7 SCAP MERTK BICD2 KCTD9 C9orf152 WWP1 MALT1 AKAP1 DIPK2A PPP2CB TNFSF15 BEND4 PSME4 MMP16 VSIG10 SLC2A1 CMPK2 KLF4 CD24 COL2A1 ST3GAL4 WIPI1 ZFAND3 TRIB1 IDH1 ZNF703 SLC10A7 MAF B3GNT2 NNMT TP53INP1 GFM1 LARP1B PWWP3B AFF3 MACIR ABCC5 CDC42EP3 NOTCH2NLA BCHE MKLN1 STX1A EXPH5 HSD3B1 TAX1BP1 PER1 C2orf76 MAP2K6 NAMPT PICALM RHOB PSMD8 NR4A1 ATP8B2 RGS10 ADH1C RUNX1 BCL2L14 PLPP5 EAF2 PARVA SLC15A2 EPS15 CMBL ABTB2 IGFBP3 EXTL2 BTG2 ERMP1 ERN1 CNOT12 NIPA2 CHKA ANKH CMC2 ATP1A1 CRY1 FECH IMPDH1 SAT1 CDK14 TPD52 SLC38A1 HSD17B11 BCL2L1 TUBG1 LRRC8A UGT2B11 S100P FOXD4 ASIC1 KDELR2 RNF144A SNX25 ACP3 NKX3-1 CANT1 SLC38A2 KLK3 CDON ELL2 TSPAN8 SEPTIN11 ATOSB BCAP29 GRAMD2A FOXO3 KLF6 SQOR ERRFI1 PRDX6 STK3 SGK1 SPRY2 CCDC80 PMEPA1 GTF2E2 HSD17B4 VPS26B RHOBTB2 VTA1 ASAP2 GADD45G STYK1 CDK6 CERS4 RNF4 SLC38A4 ENTREP1 ALB GOLGA2 ESRP2 ST7 DAP DNM1L SEC14L2 TACC2 GMNC PFKFB2 SUSD4 ZBTB1 CYP2J2 PSMD11 GOLPH3 SORL1 SNAI2 FAM81A STARD4 SPCS3 SEC61A1 DHCR24 NEURL1 AEN NT5DC3 DCAF6 SYNJ1 TIMP2 NTAQ1 PIAS1 PRUNE2 UBE2N STEAP1 HBEGF FIGNL1 FAM234B EDN2 HERC3 SMOC2 IQUB MARCHF5 LRP11 SRCIN1 TARBP1 PLPP1 MCTP1 PGM3 ATP2B1 TBC1D1 WNT5A ELK4 TGM3 FOSL2 COLEC12 SSR3 FRMPD2 DNAJC1 MXI1 FNDC3B SLC2A3 YOD1 SEPTIN9 ACKR3 TM7SF3 CAP2 CDKN1A MYZAP VOPP1 CD83 G3BP2 CDC42SE1 BHLHE41 DCUN1D3 PNPLA8 RASL11A PPP1CB GLDC STXBP6 SNAPC1 SEMA6D PGM5 ZDHHC9 DYNC1LI1 ATP8A1 ELMO2 ARHGAP28 EDEM1 KCTD21 CSGALNACT1 ARHGAP26 MYL12A GDF15 TEX2 PRKCH DSC1 MEAK7 MLPH MIA3 SPRY1 ACAD8 BMX REXO5 ABCC4 MTMR9 CAPZB HOMER2 KRT8 DNAJC10 TUT7 PMP22 CTNNA2 CTSH KCNN2 CALU CRAT SHROOM3 KCNMA1 ELOVL2 PLPPR1 HMGCS2 SCYL1 SASH1 SEC24D FYRD1 RDH10 PPFIBP2 ZNF18 CDCA7L MARCKS SLC16A10 ACVR2A NFKBIA OSR2 MAK ACTA2 FADS2 LACTB2 CDK18 ARFGAP3 ACACA ERP44 CDK2AP2 MAMLD1 TM4SF1 NRP1 HID1 NCAPD3 KDM7A FAXC UGT2B28 CCDC83 MCPH1 CCDC149 TSHZ3 CDCA7 SSBP3 GRB10 INPP4B ELOVL5 SLC36A4 HK1 CORO2A PPP1R14C ZBTB7C TMCC3 SLITRK6 CBLL1 CSRNP1 VCL PPP2R2A PITX1 MAP1B FXR2 FKBP14 RNF144B SUCO LAPTM4B USP10 PKNOX2 FNBP1L HMGCR PTPRU IRX2 EIF2AK3 FRYL TULP4 F2RL1 GXYLT2 ADCY1 REEP1 MAP7D1 LGI2 SGK3 EPHX1 SERP1 LONRF1 CDR2 TLE1 ASAH1 IRS2 LRIG1 TRERF1 TCIM CNDP2 BRD2 MYLK FGD4 ITPR1 CDC42EP2 ARF4 TSKU C1orf116 LIFR RETREG1 TOM1L2 B4GALT1 SRPX MAN1A1 ROR1 ELOVL7 FAM174B ACSL3 PKIB EML1 SFXN5 GASK1B TRPM8 FHIP2A

Column: media-4.xlsx-S3B-Table_S3_Reanalysis_of_publicly_available_data_to_identify_AR_and_ER_direct_target_genes_related_to_Figure_1
Caption: genes did not overlap with direct target genes for estrogen or androgen receptors (Methods, **Table S3**)
Genes (1643): SERHL2 WDR45 ESR1 MANEA MZT2B AHNAK NUDT16 XTBD1 PTPRJ ADAMTSL5 REEP3 CDKN1A OCLN CCDC124 ABHD4 NFAT5 ADCY5 SLC4A10 SGPL1 PLXNB1 CD58 RUNX1 CDV3 CDK6 XBP1 RERE ARHGAP8 BMS1 LPIN3 U2AF1 SMARCA2 RALGPS1 TNFRSF12A DYRK2 NTSR1 ACSS1 ODC1 AGR3 SLC25A5 SMAD6 MRPL38 MCM3AP UACA RIN2 ELOVL2 RHOD TIMELESS PGR MALL ORAI3 RALY CHSY1 EIF2S3 ATF6B MTIF2 TOP2A FBRS ABTB3 KCNK5 PRDX1 NAA15 CALB2 FOXN3 HIGD1A ELOVL7 MME C6orf132 UFD1 NPM1 ZNFX1 TMTC2 NCAM2 C1orf21 XPOT MAST4 TLN2 SLC31A2 TGIF2 POLA1 MORF4L1 NAA50 DNMT3A TMC6 CCN5 KLF4 GAA PKD2 FAM217B ADK METRNL EFEMP1 TRPS1 IGF1R TPM3 CHEK2 NPAS3 PPRC1 TSPAN15 SLC3A2 TMEM63B SLC25A10 BOLA2 ACOX1 FKBP1A RIPK4 SHROOM3 H2AC6 FAXDC2 SPIRE2 HIVEP2 ETS2 ZNF277 DMRTA1 TMEM63A ERBB4 ARL15 LPCAT1 ADCY1 SEC23B SLC1A4 TSKU SLC12A2 MAU2 MYLIP SHISA9 SOCS3 RPL32 QSOX2 GDI2 PCMTD1 MCM4 TMED8 NDUFAF3 SLC16A1 CXCR5 COA1 TRIM24 AGR2 MIGA1 NBPF19 SIPA1L2 C5AR2 RXRA AIF1L NACC2 ARHGAP35 TUBG1 CIPC CYFIP2 MRPL39 HIF1A ECH1 CORO2A JPT1 TBCD CYTH1 DDIT4 FAM174B PRPF19 RBM24 CEP128 ENPP1 DAXX ATP6V0A4 XRCC2 WWP1 PTP4A1 BZW2 CTSB KIF20B VPS13D MPP7 CPEB4 TNPO2 GNL1 SLC7A11 DNASE1 GTF3C6 CYC1 PTPN12 PTPRS GPR157 MICB BAZ2A SLC2A10 CISH RARA F2RL1 LARP1B SKIL AHRR CTR9 PPP2R2A ACHE ABCA12 PPP1R2 KLHL5 TRERF1 B3GALNT1 CERK CNST CALM1 MARCKS PRELID1 ZDHHC7 GATA2 PSD3 ULK1 HEG1 RAPGEFL1 TP53I11 RND1 HSPA5 GADD45B MUC20 SEMA3C RNF213 TARS1 H2BC21 PLLP AMMECR1 GAB1 MEAF6 NFKBIA SEPTIN5 NIFK NR2F2 HIPK2 EPS8L2 NTAQ1 RPS3 ZNRF2 NRIP1 TACC1 BIRC5 LONRF2 SEMA6C UBQLN4 CUEDC1 TFPI E2F8 CCDC74A KITLG PTPRK PLXND1 RNF207 CEBPB LMNB1 BCAR1 NBPF15 MISP PRR5-ARHGAP8 CRIM1 BCAS1 SMIM5 SRPK1 UTRN TP73 STAT3 ARL3 PGM5 LHFPL2 NCAPH PRC1 LASP1 NBPF10 FZD2 CLDN3 FAM234B VTCN1 BTBD9 UGCG SLC4A2 OXTR CHST10 TMEM45B TIFA ICOSLG BCL2 CEP135 CKS1B STK10 GJB3 GATA3 EXT1 SCIN PRDX6 MICOS10 MACROD2 RABEP1 DDAH1 DHCR7 TTI1 MPST RGS12 TFAP4 SCARB1 RIPOR1 PRELID3B RAPGEF1 NIBAN2 PRSS23 FMN1 EIF4B NATD1 MYC DDX39A MYO18A HMMR COL9A2 MYB RBM28 SMOX SECISBP2L HID1 SYT8 AHR SLC43A2 PRKAR1B MOAP1 UBQLN1 NLN AXIN1 BCAM MAPK8IP3 HES1 CTDSP2 ARB2A WDR5 ATIC NBPF6 ZKSCAN1 ERMP1 SMS CDYL2 RAB3D NOL10 ETV3 NHSL1 PAXX ZNF251 PCDH7 ZBTB22 CD81 ATG2A MYL6 ALDH1A3 CACNG6 PARP9 TMEM237 ADGRG6 NCS1 POLR3K PRIM2 PAK2 YEATS4 SLC19A2 TNIK ERBB2 PDSS1 MGAT5 LRRC56 SLC1A5 NXNL2 FHL1 PLXNA4 TGIF1 PGPEP1 EFNA1 ATP9A TSPAN1 SLC35E1 CTNND1 ADRA2C ECE2 TFRC SEMA5A H6PD HMGN1 NDRG1 TMBIM1 ZFPM1 UTP15 ELOVL6 SEPTIN9 KCTD17 FOXK2 KAT2B HMCES SLC29A1 PUS1 SCNN1B RACGAP1 LAMA5 POLD3 SRSF2 TGFBI BACE1 MARK2 ZBTB10 SLC16A7 MCEE NCOR2 TNFRSF11B ACKR3 STK32C HDAC5 PTPRU BTG1 RAB30 FOS TTC9 SLC12A7 CDH11 MATK TOPBP1 MAPKAP1 TET2 OTULINL EPAS1 CDK5RAP2 TMPRSS3 TLN1 TUFT1 DHRS2 ARHGEF37 PACS1 ENTPD5 FREM2 FYCO1 P4HA2 PMEPA1 BMP5 JUN DPY19L1 RDH11 GDPD3 CTNND2 UBA2 RPS6KA5 FTSJ3 TMEM135 RAB15 IDH3A HSP90AA1 RAP2C FN1 MSX2 TUBA1B BRCA1 BDKRB2 COL18A1 NTN1 MED13L KRT8 SGK3 SRM TRIM62 NBR1 SCNN1A CDCA4 ZNF862 ACTN1 STK24 NARS2 NUMA1 MANEAL THOC3 DKK1 MAPK6 TTYH3 ABR UBE2QL1 JARID2 VIRMA MRPL16 DLAT DHX34 MRPS25 KNTC1 CEP43 CAMTA1 SLBP ADCY9 STC1 SAMD4A TSPYL2 NT5C2 TCEAL4 PPP1R37 ATP8B2 RAB5B DPAGT1 TATDN2 LFNG TPM1 UBAP2 MAPT APLP2 EPS8 RECQL5 NFIC TRIM16 RCL1 SYTL2 RCC1L RTN3 WWC1 PLCB1 LATS2 CACYBP ARPIN COMT BMPR2 TCF7L1 TMEM123 C11orf24 FDPS POP1 ISOC1 MRPL15 UGT1A6 DNAJB6 FRMD6 IRX5 ASS1 ZWINT GAL SOX3 TCOF1 ABCC5 NOTCH3 KIF11 PCP4 PRKCZ TMEM164 LYSMD3 MEGF9 MYBL2 TP53INP2 MYOF HSPA4 TMPRSS2 PCSK6 AKAP9 KCNK6 PMP22 DDI2 LDLRAD3 KRT13 EMC8 CEP57L1 ASAP1 ROBO1 MBP VIPR2 CLEC2D SIMC1 BRD3 HEY2 ERO1A RASEF BIK ZNF444 JAG1 FBXL18 CMYA5 DNTTIP2 OSGIN1 PTGES3 RPF2 FHIP2A CLMB FHL2 EEF2KMT ADD1 APBB2 NEDD9 ABHD11 DMXL2 ATP2B1 SLC9A1 PIP4K2A BMP4 PTP4A2 PPP1R14B ARHGAP26 GRAMD4 USP10 DPP9 TFAM TENT5C RPL39L RET PITPNC1 METTL21A ARFGEF3 AUTS2 ATOSA ZBTB46 HDHD5 STC2 TGFBR2 ANXA9 ADAT2 SACK1B TNS3 APPBP2 TPBG RGL2 LDLRAD4 TLE3 SYTL4 HSPA8 WASL TLE1 FNBP1L SYDE2 NOTCH2 DOCK1 HSPB1 FUT9 SH3BGRL HOXC13 WWOX TRAFD1 SF1 FSTL4 NT5E NDST1 PATJ SLC44A2 MAD2L1 CLTB BCAS2 PDIA6 ALAD DNMT1 TRIQK RRS1 CA8 ANGPTL4 ADRM1 FGD3 TAB3 UBE2G2 COX6C DBF4 MTHFD2 CITED2 SEMA3F LIN7A RHOBTB2 SNX10 CD9 MRPL36 TGFA SOX4 ADORA1 CERS4 OAZ1 SNX33 EEIG1 TLE2 RPRM WNT7B TBCA SH2D4A NCOA1 SLC35C1 PPL PHLDA1 PLAT APOD FBLIM1 CXXC5 GRHL1 WFS1 GMDS IQSEC2 PTGES KPNA2 ATP2A3 MXD1 CLDN9 HNRNPR NINJ1 MTCL1 MYEOV CLMN CALCR LRBA ARHGEF39 TACSTD2 TIMP2 FOSL2 GREB1 SYNPO2 TOM1 VAV2 SGK1 DUSP5 CYP26B1 WNT2B NAV2 FZD4 RNF43 IDH1 EPN3 DMKN MND1 EMP2 NUDCD1 TIMM17A MAGI3 INSR SREBF1 BCL2L1 ERAP1 CITED4 UHRF1 CSRNP1 SPINT2 RAI14 ENDOD1 ALS2CL DIAPH3 WWC3 RNF144B VASN IPO11 PBXIP1 ADIPOR2 CEP85 PMM2 SSR3 VPS37C ACLY POMT2 DCP2 CTSH MACC1 ZNRF3 AFAP1 INPP5J TAOK3 CENPF MRPL42 GINS3 LDLR PHACTR2 RFC1 KRT80 CHCHD3 CCDC88C ANP32E PPM1J CABLES1 MT2A USP31 CENPN SUV39H2 POLR1A CDH26 EPS15L1 CHN1 PDZK1 SHANK2 GPC4 DTL GTF2I TBC1D9 ZFHX3 ARNT2 GPRIN1 JUNB ARHGEF16 DRD1 HSPBP1 SLC22A23 FEZ2 DDR1 EFHD1 RHOBTB3 PIEZO1 ZBTB37 TBX3 ARID4A HNRNPL SALL4 RB1CC1 SCUBE2 KRT86 LCOR PPFIA4 NECTIN4 NT5DC3 PTPN14 IL1R1 SCCPDH SLC26A11 DYNLT3 RAD54L PKIB TSC22D1 NDUFB6 GHR ATP1B1 PLPP3 FKBP4 EZR L1CAM ID3 PIM1 RBPMS POLI NUAK2 PIK3IP1 CHPT1 FDFT1 EEF1G CD24 VOPP1 CDH3 GDF15 CRKL BOD1L1 NEDD4L NOA1 FADS1 SEMA4C FUNDC2 HELZ GINS2 MAP3K14 ELF1 CLIP1 RAD23B AK2 SIDT2 PLEKHM1 ARHGAP12 KCNE4 MEGF6 SEMA3B POLQ KLHDC2 MIDN BOD1 HR PWWP2B EML2 RHBDF1 PKP2 BOLA3 AMD1 SFXN4 SF3B3 TTL PPFIBP2 GALNT4 NBPF4 ASF1B CGN RHOC ARMCX6 TTC39A TBC1D2 CDKL5 PLEC SOCS2 LMBR1 MTRR RTN4 BSDC1 TRA2B MICAL2 RERG RRP8 GRB7 SPTSSA FAM171B PNPLA6 STMN1 IPO5 TOM1L2 DLG5 CCSER1 MAL2 KPNB1 KYNU TP53INP1 LAPTM4A E2F6 MAML1 ADCY6 MRPL14 HYPK IRF2BPL ZNF367 RBBP8 OBSL1 MYBL1 VMP1 FRK HACD2 LOXL2 NECTIN3 AMZ1 LRP5 WDR75 RWDD2A MACROH2A1 RAB20 CAB39L MRTFA IL1RAP TXN NHS INPP4A CAPN1 IGF2R TNFAIP1 PPA2 SYNJ2BP SPATA20 DOCK8 ST3GAL4 MECOM RARG GAPDH RALGDS MRPL48 PSMA3 SYT7 VPS13B C8orf33 ACSL3 ABCA2 PRKCD PRAG1 CDYL ESYT2 CBLB TM4SF1 GRAMD1A NOMO2 SLC44A1 RPL14 PLEKHF2 ATP5PB NXT1 EIF3B NMRK1 SMAD3 SLC7A5 TJP2 GINS4 AQP3 TIMP3 ITPK1 RRP1 IFT43 ASB13 ARMC6 DEPTOR TRAM2 GP1BB UGDH MKI67 DYM CEP97 ACOX3 PSMD3 SH3BP5 BRWD1 UBE2I SPC24 SLC25A30 HDGF DYNC2I1 NTN4 LMX1B INSIG1 H1-10 UPK3BL1 SUSD4 NR3C1 A4GALT SYTL5 GPD2 CHST12 TMA16 GFRA1 DDX10 ACAD9 PGM2L1 TFF3 MED24 RASSF8 IRX3 CACNG4 ABCG1 PCSK2 FHOD1 CCNG2 SLC27A4 IER2 EIF4A2 ZNF704 C11orf98 PIK3R3 DDX47 PTK2B MLLT6 ZNF185 TST PRKD2 NEIL2 EGR3 SYBU PRPS1 IL4R CEMIP2 ABAT KDM6B ZNRF1 SERINC1 BICRA DSP RUNX2 GULP1 ZNF710 CRABP2 AGFG1 CHST8 LIMA1 RPL36A-HNRNPH2 THSD4 ABCD1 NUP210 RHBG HK2 COA7 CCDC68 C6orf141 MTHFD1L SORBS3 LRIG1 PTK6 LRRC1 SPRING1 ITGA3 ZNF703 RNF114 SFXN3 ADCY3 FTO FGFR2 APC UBR7 POLR3A OGFOD3 PBX3 DDX18 NRBP1 PCLAF VAMP5 LAMC2 FAM110C SNX29 MRPS7 NHSL3 TFAP2C CCDC47 SASH1 GAB2 MRPS27 BAG3 PTDSS1 BPTF TMED10 ALDH3B2 DHX40 BLVRA SLC29A3 COTL1 PLAC1 AFF4 PSD4 CAPN13 TNRC18 OLA1 TMED2 FCMR SAMD11 IER5L GDF1 FAM53B ATRIP LYN TUBA1C PSMB2 TEP1 TSTD1 CDH1 MEF2D JUND APP SH3RF2 TMSB4X PACSIN1 FAM161B DGKZ SLC35D2 C1QTNF6 NOL6 NCAPD3 CLIP4 LMTK3 HNRNPF S1PR3 PSMC4 ID1 CANT1 EIF5 SH3BP4 PKM HSD17B12 SKA1 MAP3K2 TNS4 SULF2 BCL2L12 HSPG2 JAK1 PLEKHB1 FOXA1 SDK2 LAMA3 RAP1GAP BRIP1 TMEM120B FOXC1 DGKD UBE2K MAPK1IP1L YWHAE PGP MAMLD1 SH3YL1 ZNF217 SH3GL1 PRRT3 KCNJ3 GASK1B GPR68 EXOC6B RAP1GAP2 SCFD1 AKAP1 SUCO TTC39B RUVBL1 CDCA7 SLC11A2 PLEKHA7 RSBN1 MASTL BMF DEPDC1 PCDH1 PLEKHA2 SH3BGRL2 RNF223 FAM20C MTUS1 PPM1E CAPN5 SULF1 PIK3R2 ITGB6 DTX3L TOP2B FKBP5 STON1 MAB21L4 ANKRD18A CLDN4 LIPH RAB31 RRP12 PFN1 BCAS4 SNX24 SLC12A4 P4HA1 SEMA3E CTSD HEBP1 NHERF2 SERPINA1 ETF1 ZFP36L1 PSCA CLUH ID2 SRSF10 ELP6 CILP2 ST7 RAB27B NKAIN1 DYNLL1 IFFO2 LUZP2 EEF1E1 PPP1CC PFN2 CCNYL1 PROM2 GRIK3 DAAM1 PARD6B SLX9 PRKDC VXN CRISPLD2 HSD17B7 KRT15 MYO6 CDK19 ARID5B CKS2 FBP1 CCND1 NOS1AP NCOA7 HNRNPDL PPFIA1 H4C8 SLC39A14 CAP2 SCD GIPC1 MEAK7 ACTN4 PSAP GRM4 SPDEF HOMER3 COL12A1 CYP24A1 RPA3 TIPARP ST6GALNAC4 MAST2 CELSR2 SGCG RPL39 ADGRV1 TMEM150A SUGP2 ELF3 H2AC25 FAM110B RPL3 RGS6 MGP WDR77 ENC1 SERPINB1 DLGAP5 SEH1L BBC3 PRICKLE2 EIF4H TTC7A AP1B1 SAE1 TEAD3 ATP2C2 ATP2B4 EPHA4 KIAA0586 PREX1 LARP1 CCDC18 MYO1B IGFBP5 MCTS1 SEC14L2 HSPE1 PLXNB2 MAN1C1 NDUFS8 CYTH2 NCKAP5L SIAH2 MLPH SND1 LYRM9 ADAM10 SBK1 CMSS1 IFITM10 DPYD HECTD4 SLC38A12 SLC39A6 UBE2H CHD3 MREG NLGN2 MCM5 MKRN1 ALDH3B1 SIGMAR1 CLU ECE1 MUC5B FCHO2 BCKDHB PNN TPD52L1 PTMS NPNT BAMBI LY6E MYO19 RECQL4 ONECUT2 DOP1B CAPN8 CENPP ZNG1E NUP205 ZNF623 MRPS23 CREBRF WBP1 MBTPS1 GINS1 CDC7 HMGB1 ENO1 LTBP3 TRIP13 PTPRF PSMD1 TMEM38B ISG20 RAI1 ABLIM3 COBL DENND11 BARX2 C12orf75 SLC27A2 RHPN1 MB HSPA12A PTBP1 ABHD2 DAP3 PDLIM1 IKZF2 TXNDC5 COBLL1 ZBTB42 OVOL2 GPR137B CLSPN BTG2 OSTF1 EPHB4 CDK2AP1 HOMER2 NQO1 TRAK1 RNF19A POLR1G GCLM ANK3 EPHB3 PFKFB3 SELENBP1 HSPB8 PLCD3 POLE2 PPP1R3C ACSS3 DOK7 MYH9 RRM2 KSR1 CARD10 HES6 CHST15 BCL9L ANKRD40 RAB11FIP4 KRT18 DUSP1 FOXP4 NUP93 SERINC5 MBNL2 PMEL NHERF1 NBEAL2 AFAP1L2 MAT2A SFMBT2 SLC25A29 MATN2 STAP2 CNP BMP7 CCDC117 LSM3 ATP8A1 CA12 SELENOI ZNF362 SPTBN1 EIF3C SMIM12 LETM1 MMP15 YPEL2 RAP1A ARSD INHBB EBF4 RHEB TECPR1 SLC22A5 FLOT1 SNX5 JUP BCAS3 ADAMTS19 TENT4A KIFC3 HUNK ARL8A FAM107B CDC123 SERPINA3 PLOD2 IFT140 PAPSS2 COPS8 PIGU DNAH14 CAV1 FAM89B CALM2 BUB3 DRAM1 TMEM64 MGAT4A ZNF488 COPS9 ELAPOR1 CREB3L2 ANAPC7 UBA5 IGFBP4 AKR1C2 LAPTM4B PELP1 TIAM1 HNRNPD RMI2 ARMCX3 PCMTD2 PNPLA7 H2BC11 SLC10A3 EVL SIN3B SVIL NSDHL ARHGAP36 PGAM1 CYP1A1 MARVELD1 PFKP GALNT10 GABBR2 UBE2V2 ALG8 MTFR1L TRIM29 PLEKHH2 OSR2 ANO6 SLC38A1 CEBPG TOMM5 ST3GAL1 TCP11L2 CAMK1D DHX9 PXN SCNN1G TNPO1 AP3S1 ITPR2 BARD1 MRPS11 DDX55 VDAC1 ASPH THOP1 PDCD4 TMEM97 LYPD3 ABCC3 MRPS5 CRELD2 GPR160 SUMF1 SYNJ2 AIDA TSFM INTS7 ACSF2 DSN1 CPT1A DSCAM STK26 SMTNL2 SH3GLB2 ZMIZ1 CARD19 ALYREF ITGAV LRRFIP2 RBL2 FOXI1 SSBP3 KIF13B MAML2 LMNB2 S100A16 KIF5C CADM1 BCAR3 TMEM127 GTPBP4 HYCC1 AREG TXNRD1 PAWR MAGI1 KLF10 MAN2A1 CSRP1 HDAC11 ENTREP1 MUC3A TGFB2 LDOC1 SPOCK1 NDRG4 APOBEC3B MIDEAS HMCN1 ARHGAP5 NCOA3 SERPINA5 EPS8L1 OSBPL7 ST8SIA4 SET SYNPO CSGALNACT1 CRAMP1 CSTA E2F2 INHA RABL2A LAMB2 SLC25A1 SLIT2 EPHA10 USP18 ADAM9 PPT1 NCOA2 ANKRD18B NBPF1 PPIF MLYCD PRKCH SGSM2 HDAC7 N4BP3 CHTF18 METAP2 TCF7L2 PIK3C2B VPS41 SSR1 ICMT TNS2 RBX1 TSC22D3 RFTN1 CHAF1B CRACDL GLIS2 GDAP1 EPPK1 KIAA1549 PUF60 UBP1 ERN1 SAMD12 NUDT19 XRCC5 LRATD2 LMCD1 NECAB1 ABLIM1 POC1B BAK1 TUBB2A TEX2 MTFP1 ALDOA SLC9A7 TMEM150C FLNB NIPA2 SYNE2 TAGLN2 RBBP8NL CNTROB PXDN
